Paper: PMC3744426
Gene lists read by software from the paper's tables and supplementary files (Rummagene). Names were converted to human gene symbols, whatever the organism studied; row order is not kept.

Column: pgen.1003696.s002.doc-0-Locus
Caption: T16217C (D-loop), detected following a full-length sequencing of haplogroups B4 and E, shown in **Table S1**  Full-length sequences of the haplogroups B4 and E.(DOC)  Click here for additional data file
Genes (12): MT-ATP6 MT-CO1 MT-ATP8 MT-ND6 MT-ND3 MT-ND1 MT-ND4 MT-ND4L MT-ND2 MT-CO2 MT-CO3 MT-ND5
